Source: Rummagene, which extracts columns of genes from supplementary tables. Genes are given as human symbols even where the study used another organism, and not in the table's order.

Genes (10): ATM, BRCA1, CD207, CIC, DNMT3A, LATS2, MUC4, PDS5A, TDG, USP35
Column: fonc-15-1556830.nxml-Table_2-Gene_name; fonc-15-1556830.nxml-Table_3-Gene_name

Paper: PMC12094912
